Paper: PMC12527894
Gene lists read by software from the paper's tables and supplementary files (Rummagene). Names were converted to human gene symbols, whatever the organism studied; row order is not kept.

Column: Table1.docx-3-Marker
Genes (6): TNFRSF8, MME, BCL2, CD5, BCL6, MYC
